Paper: PMC5911367
Source: Rummagene, which extracts columns of genes from supplementary tables. Genes are given as human symbols even where the study used another organism, and not in the table's order.

Column: v1.xml-Table_1-Gene_Symbol
Genes (11): RBMS3 HFE JUN NFATC1 EGR1 SP1 GATA2 NRG1 MEF2D NECTIN2 EGFR

Column: v1.xml-Table_1-Gene_Symbol_1
Genes (11): POU2F1 APOE TCF12 KHDRBS1 FMR1 CNOT4 SRSF10 CUX1 TIA1 PTBP1 TOMM40

Column: v1.xml-Table_2-Gene_Symbol
Genes (18): NCR2 ARHGDIA ARHGAP5 QKI GLP1R PRKAR1A SET YWHAZ NTRK3 SRSF1 ATXN1 CAMK2B GNB1 AFF2 SRSF10 ACRV1 TRA2B PUM2
